Paper: PMC4793311
Gene lists read by software from the paper's tables and supplementary files (Rummagene). Names were converted to human gene symbols, whatever the organism studied; row order is not kept.

Column: peerj-04-1762-s001.xlsx-Table_S3_clustered_genes-ensembl_name
Caption: are described in Jiang et al. (2014) and experimental animal information is specified in **Table S1**  Supplementary Tables S1–S5  Click here for additional data file
Genes (502): C1orf116 LRATD1 KIF15 ATP6V1E1 PLEKHA6 BORA FRK SLURP1 ERO1A IVL PRR13 LAMC2 KIFC1 MYO9B SCGB1C1 F3 SI SLC51A CRISP3 HDAC1 LGALS7 NUSAP1 HMMR LGALS4 SERPINB12 CA7 RHOV PLA2G4E PRDX6 TYMS IL36R GSDMB SERPINB10 LSR BCL2L15 UGT8 POU2AF1 CDC20 TMEM39A GGT6 RAD54L IGSF9B CDCA7 TJP3 LCORL NEK2 ETHE1 BAX SPINK1 PTPN22 E2F2 CD96 TGM1 NECTIN4 SLC37A3 MYL9 CPAP GSR S100A9 SLC5A12 TFF1 BUB1B CLCA2 CLCA4 JCHAIN ELOVL1 SREBF2 CLDN3 TRIP13 EPHX3 RNF43 IL2RG DYNAP IL36RN GKN1 CYP4F22 REG4 CSRP1 H2AC12 NT5C ARRDC4 MIS18BP1 CFL1 KCNMB1 BAIAP2L1 SLC35C1 KRT80 PARPBP PPP1R14D ESCO2 MAL2 LIMA1 ABRACL CDX2 GCNT4 PIP5K1B IHH H3C12 MYL6 UGT2B10 RARRES1 PLCH2 NSD2 TGM5 NONO TMPRSS13 DBF4 GUCA2B SPAG5 GUCA2A VSIG1 MYO15B SMC2 ARHGEF5 ACTR2 PRR14L BNIPL TOP2A NOD2 FABP2 CERK TMEM236 ECT2 YWHAB LRRC8E MYO1D RGS12 PRR5 ZNF185 ENDOD1 GEN1 BRCA1 BRWD3 RAB8A KRTDAP TMEM40 KNTC1 CENPE E2F8 PKP2 IL36A TPMT MAML3 MUC13 OTUB2 SCAMP2 CIT DUOXA1 SPNS2 BUB1 LPP KCTD11 F2RL1 HJURP CAPN13 HEPH TYRO3 ARPC5 NIPAL2 MACC1 TTK RECQL4 HOXA13 PLEKHO1 WIPI2 GIP CDKN3 SLC35F2 LIPH SLC13A1 SLC25A5 SHROOM2 HEPACAM2 TTC7A ATP10B H2BC13 PGC NLRP6 RHNO1 KRT35 SPRR1A CENPW LYPD5 DLGAP5 CORO1B TRIM31 UGT1A1 DNA2 ATAD5 RBL1 PKP1 KRT13 ORC1 ATP6V1A ELMO3 KCTD1 YES1 MUC2 LRRC66 GCG TNK1 TMPRSS11D PRSS27 RHOA SLC9A4 SLC14A1 TM4SF20 ESPL1 KIF24 S100A12 ERBB3 CENPH CLCA1 BICDL2 CCL11 VIL1 ATG9B KRT15 PNLIPRP2 WWC1 POLE KRT14 CDC25C MED12L TMPRSS11E BTNL2 CA1 NCAPG SLC4A9 KLK12 GAST GUCY2C IL20RB DNMT1 FLNA PROM2 EIF6 KIF20A ABCA3 MUCL3 S100A8 CAP1 CNMD PCYOX1L CD44 SQOR ERCC6L PPA1 PTPRH IGSF5 FER1L6 CLDN18 PAX9 MKI67 GAN MS4A8 LGALS7B SPINK5 CENPF DDIAS ALDH1A2 VPREB1 PRKCD JMJD8 BCR H2BC15 CHAF1B ALOX15B DEPDC1 KIF23 PLPP2 SIRT6 CD46 ASPM AP1S3 CCNA2 DSG3 CCNB2 FUT8 MCM6 ZNF217 H2AC21 CCL25 ELF3 ST18 DEPDC1B KRT17 IL36B FERMT1 MAT2A RFFL SLC28A2 KIF14 DUOXA2 DQX1 DSP SPRR3 TMED7 HR PLEKHG6 MARK4 FBXO5 BTBD3 APCS CENPT SH3BGRL2 MEGF9 JUP SLC2A1 GKN2 HSD11B2 SMC4 HELLS DGKQ NCAPG2 CDH1 PGLYRP4 EAF2 IPMK DUOX2 LYPD8 BTN3A2 PRDM1 SLC25A6 LIG1 GCNT3 POF1B THEM5 SH3BP1 TMPRSS2 CDC42BPG PTK6 CWH43 CFTR CYP26A1 CARHSP1 TRIM29 H2AC7 DSC3 RPS6KA1 CDX1 CCDC7 TPRG1 DPEP2 MELK MUC6 SYNJ2 H2AX TICRR DUSP14 ENTPD5 HMGCS2 TFAP2C MUC12 CAPN5 CELSR1 LIPN CGN KNL1 CANT1 CLDN7 CKAP2 GIMAP8 GIMD1 C6orf132 LYPD2 RHOT2 GLTP ADGRG5 MUC15 A2ML1 ACTB LRRC45 KLHL42 PBK LPAR2 PKP3 KRT23 MS4A10 H2AC15 TEKT2 UPK1B CCNF H4C5 SLC44A4 TFF2 NAT1 SERPINB7 ADAMDEC1 GPA33 H2AC11 SLC37A1 MISP AGRN NHSL3 SEMA4B KRT78 C4orf17 TFAP2A AKR1C1 ANXA10 KIF18A PYY DSG2 PRC1 PIP GOLPH3L MYO5C TK1 PLK1 LIMK2 SFN CLPTM1L SLAMF6 SLC68A1 RASSF7 GATA6 TMPRSS15 H2AC16 EPS8L1 MARVELD2 SYTL5 CENPL KRT5 PRUNE2 STIL KLK1 H2AC13 PLA2G2A KRT8 MMP1 SLC5A5 BRCA2 TAGLN EXPH5 ATP8B1 CDCA2 MCM3 MCOLN2 CDHR5 MYO7B RRM2 KRT36 KRT20 H1-3 ZNF789 KIF20B KIF2C STXBP2 OLFM4 RAB24 RAB25 GPR87 EVPL SACK1C SERPINB13 KLC3 TMPRSS11B DIAPH3 PLS1 UPP1 APOA4 RAPGEFL1 FAT2 MYO1A BRIP1 NECTIN1 ZGRF1 PTPRCAP PSD VPS13D MCM4 USH1C ZDHHC23 ZAR1 HTR4 CA2 TUFT1 SPHK2 BDH1 DUOX1 ST6GAL2 LYPD3 AURKB CDH17 ADGRG7 ARHGEF39 CLRN3 EPB41L4B PGLYRP3 BTN3A3 KRT79 DENND2C SPINK4 CHP1 PADI1 CKAP2L H4C13 ENDOU IL1R2 MASTL ATP6V1B1

Column: peerj-04-1762-s001.xlsx-Table_S5_pig-sheep_gene-Pig-sheep_matched_genes; peerj-04-1762-s001.xlsx-Table_S5_pig-sheep_gene-Pig_GIT_gene_symbol; peerj-04-1762-s001.xlsx-Table_S5_pig-sheep_gene-Sheep_GIT_gene_symbol
Caption: are described in Jiang et al. (2014) and experimental animal information is specified in **Table S1**  Supplementary Tables S1–S5  Click here for additional data file
Genes (177): PLA2G4E MYL6 SFN DBF4 SLC37A3 FAT2 TM4SF20 GLTP ERO1A RAD54L GAN STIL CDCA2 NCAPG2 IL36R LYPD3 TMPRSS2 CHAF1B PIP KCTD11 S100A12 PADI1 CCNB2 DEPDC1 ATP8B1 KRT8 IVL KIF24 TAGLN SMC2 DEPDC1B A2ML1 CDCA7 KRT35 VIL1 PRSS27 KRT5 KRT14 KIF15 SPNS2 KIF23 BCL2L15 PGLYRP4 ATAD5 SI KRT13 KNL1 ZNF750 SERPINB7 LPP SCAMP2 DIAPH3 SMC4 TFAP2C S100A9 THEM5 ESPL1 RRM2 KCTD1 SPAG5 SERPINB10 ATG9B DSP TYMS APOA4 AP1S3 EVPL BRCA2 IPMK GPR87 PBK EPHX3 FLNA SPRR3 ELMO3 ECT2 KIF20B MED12L NECTIN4 ADAMDEC1 CKAP2 CCL25 MUCL3 TOP2A IL20RB GIP KRT78 BNIPL MCM4 LYPD5 FABP2 CENPF EPS8L1 TGM5 TPMT HELLS CLDN18 GPA33 BTNL2 MEGF9 POLE TMEM40 ASPM KLK1 FBXO5 POU2AF1 MARK4 FER1L6 DLGAP5 CA2 HMMR TPRG1 CIT SPINK1 DNMT1 VSIG1 MCM3 TRIM29 TRIM31 KRTDAP TGM1 DUSP14 ATP10B SYTL5 PLEKHO1 SLC28A2 PKP1 CARHSP1 CDH17 KRT36 KIF14 AKR1C1 PRDM1 BUB1 RHOV NSD2 DUOX1 BRCA1 GEN1 TMPRSS11D DENND2C MS4A10 BUB1B LIG1 KIF2C UPK1B EAF2 PLS1 KNTC1 EIF6 KCNMB1 NLRP6 DSG3 TMPRSS11B MUC12 S100A8 C6orf132 LGALS7 NCAPG HR ZNF185 DSG2 NECTIN1 UGT8 MYL9 DUOXA1 ESCO2 CENPE MCM6 SLC35C1 PRUNE2 KRT15 MYO1D SLAMF6 MELK NUSAP1 JUP
